Paper: PMC10347724
Source: Rummagene, which extracts columns of genes from supplementary tables. Genes are given as human symbols even where the study used another organism, and not in the table's order.

Column: 12916_2023_2931_MOESM1_ESM.pdf-0-gene_name
Caption: U25**1**  Additional file 1: Table S1. Predicted potential off-target sites of the sgRNAs. Table S2. Primers used for testing the off-target effect of CRISPR/Cas9 during genome editing
Genes (11): C1QC, CAMK2G, CDK14, CEP350, CFTR, DCDC2, OR2M5, PBRM1, PIBF1, RUSF1, STIM2
